Paper: PMC8265039
Gene lists read by software from the paper's tables and supplementary files (Rummagene). Names were converted to human gene symbols, whatever the organism studied; row order is not kept.

Column: 12967_2021_2962_MOESM2_ESM.txt--C1
Caption: GSE35640, indicating a promising prospection of biomarkers we performed in precision medicine (Additional files **2**)  Additional file 2 Cluster names
Genes (8): C3, C5, C4A, C6, C12orf57, C2, C9, C7

Column: 12967_2021_2962_MOESM3_ESM.txt--ApprovedSymbol
Caption: We identified 17 gene sets that associated with immunotherapy response. In an independent validation, GSE**3**  Additional file 3 Expression of ligands and receptors
Genes (1340): IL6, IL22RA2, ADM, VTN, COL18A1, PGF, JAG2, KCNA3, GCGR, SEMA7A, S100A9, KLK3, CXCL13, IL17F, P2RY14, CLEC4M, EBI3, IL17RC, NPY, MMP1, FZD9, COL9A3, TNFRSF8, GPC4, CMKLR1, SELPLG, FGF12, FBLN1, CCL11, STRA6, TFR2, IGFL1, CHRNA4, RXFP1, IGF2, ADAM17, BDKRB2, MUSK, TNFSF9, IFNB1, IL1B, BGN, FCER1A, ADCYAP1, IL20RB, NPSR1, PMCH, AVP, PTPRF, CCL19, MELTF, NTSR2, IL1A, IFNA14, TNFRSF25, RPS19, NECTIN2, NECTIN4, VTCN1, MRGPRX2, RTN4, NXPH1, IL15RA, FGF2, SELP, AVPR1B, CD177, S1PR3, GFRA2, RSPO4, CRH, EDNRA, SPINT1, CD40LG, ITGA11, IFNA2, PTMA, ITGB3BP, LPAR4, CLEC2B, NRCAM, IL22RA1, CXCR1, PVR, ITGB5, GNB3, KCNJ10, TACR3, ATP1A3, CD180, PLSCR4, SLIT3, IFNA7, PIP, CALCRL, HLA-B, CFTR, VIM, TRAF3, CSH1, PPBP, ADAM23, IGF1R, IL7, SEMA6A, PSEN1, GPC1, TSHB, LPAR3, IL13, WNT7A, MST1, BMP5, TNFSF14, PON2, XCR1, OSMR, AMHR2, GJB2, ITGA7, CCR5, ACVR1, SORL1, YARS1, C1QTNF1, IL31RA, TBXA2R, JMJD6, LRP11, GUCY2D, CNR1, F10, SEMA4B, NRTN, HCRT, BEX3, PHEX, SFTPA2, F7, CCR10, F9, UCN3, LCN2, CCR1, C5AR2, C1QB, MFAP2, RARRES2, PTPRG, PLG, HP, ITGA5, EPGN, PLXNA4, CCR9, NTF3, KITLG, ADORA1, IL13RA1, SLC37A1, SIRPB1, CD9, DEFB103B, CCL1, IL25, L1CAM, TNFRSF19, CGB8, MAS1, PIGF, COL4A1, FZD4, PAPLN, TSPAN1, CCL22, C4BPA, ACKR2, IFNAR1, ICAM5, IL36R, F12, MC2R, NDP, NGFR, SORT1, NCR3, C1QTNF5, F2, CD24, PTPRU, GDF9, GALR1, GH1, LIPC, ICAM2, C4A, TEK, FZD1, NTN1, PTGS2, APOC3, FPR1, ANGPTL1, CD44, LRPAP1, SLPI, HRH4, UTS2B, CELA3B, CCL25, KIR3DL1, KCNJ15, FGF10, CSF2, HHIPL2, RXFP3, MAGED1, CD109, SIRPA, B2M, PDYN, BMP4, S100A8, RTN4R, CHRM1, GDF2, LYVE1, TNFRSF6B, CSF1, FBN1, GAL, JAG1, EFNB1, GRPR, ITGA4, ITGB8, ZNRF3, CRP, QDPR, ADIPOR1, WNT16, GNAS, PLD2, OBP2A, FASLG, CCR3, COL4A6, LAMA1, TLR5, NPBWR1, DEFB4B, TNFRSF1B, RSPO3, F2RL3, GAS6, GH2, LPA, DCBLD2, GABBR2, FGF13, PLA2R1, PDAP1, SSTR5, GHR, FST, SCN8A, CCL21, CHAD, GPR135, KCND2, CXCL11, CSHL1, CXCR2, AFDN, BCAN, KLRG1, FZD7, CD72, HTR6, RBP4, ADAM12, IGFL2, MC3R, ASGR1, LAMC1, TNFSF13B, TRAF2, SERPINA7, IL20, GHRHR, PLAUR, UNC5B, SCGB3A1, ESAM, TNFSF12, NRP1, BMP7, TACR2, EPHA4, FGF16, CD1B, CLDN4, LTBP1, PTH, IL1R1, BDKRB1, GNRH2, ITGA8, KLRK1, FGF18, MADCAM1, S1PR1, GNRHR, PTCH1, MMP9, HLA-A, KIR2DS4, COL9A2, SLC16A4, CDH1, EPHB4, BMPR2, ITGA9, HSP90AA1, TRHR, MDK, LHCGR, MCHR2, MIA, KREMEN1, IL16, P4HB, MMP24, IL9R, TNFRSF12A, GSTP1, KEL, TNFSF4, COL4A5, FGB, COL9A1, EDA, SCN5A, FBLN2, TCTN1, GALR2, IL1RAPL1, AGRP, TRH, LAMA5, FLT3, CD53, GRM1, VEGFC, IGFL3, GALR3, SLC9C2, GNRH1, QRFP, CDON, IAPP, RAMP2, SPON2, LYPD3, AMELY, INSL3, ITGB3, DEFB4A, LMBR1L, CD55, TGFBR2, DRD2, TIMP1, AGTR1, ORM1, COL11A1, LY86, SERPINC1, CLEC3A, ADAM28, LAMC2, XCL1, EPHA8, IL26, VCAM1, RAMP3, IL19, CSF1R, CAV1, KLRC1, PLXND1, SOST, SERPINE1, RGMB, NT5E, AGR2, IFNA17, NTNG1, SLC40A1, ITGA1, LIF, MMP7, NLGN3, TNFRSF17, ANGPTL4, NGF, DEFB103A, LYZ, PLTP, SDC2, COL6A3, MLNR, GPIHBP1, PROKR2, GCG, ITGA6, EGFL8, SEMA3D, HJV, IGF2R, SAA1, CD46, FZD3, IFNA1, ITGAX, ICAM4, VIP, MBL2, P2RX7, IL23R, PROK2, CXCL1, INHA, CXCR5, HTR2A, DCHS1, EPHA7, SSTR4, MRC2, SCT, IL17B, CGN, COLQ, NPFFR2, CLCF1, CCL27, CGA, DDR1, ALK, SPINK1, KIT, TIMP3, TYRO3, NPB, PROC, EPO, IL13RA2, ADGRE2, IL1R2, HLA-C, LGR4, IL27RA, CNTN2, GDF11, ADCY1, ADRA2B, LIN7C, GPR39, TGFA, VIPR1, EDN2, NPS, PODXL2, IFNA21, HCRTR2, MET, NRXN2, CR1, IL12A, GPC2, CRLF1, VLDLR, IL23A, PECAM1, OLAH, GZMB, CD19, ATRN, SEMA3B, APLNR, ADCY9, TGFB2, PTPRZ1, ANOS1, LAMB1, CNTNAP1, PLXNB1, GDF10, GAST, PSPN, BRS3, SHBG, LPAR1, FGF7, P2RY12, RSPO2, ZP3, COL7A1, TNFSF11, ADGRG1, PROKR1, INHBC, NRXN3, RHBDL2, OGFR, EREG, PGAP6, FGF1, FGG, TMEM67, VEGFB, TGFBR1, WNT2, AGTR2, IL7R, SEMA4A, HAS2, DKK2, PKM, CCR4, POMC, ACKR4, NODAL, CCR8, PLAT, ACVR1B, CD14, EPHA3, ASGR2, PLGRKT, FGF9, EGFR, GDNF, IL38, CCL3L3, TNF, IFNA16, TGFB3, WNT4, ERBB3, A2M, SST, LSR, LTBP3, HGF, IL10RB, MFNG, NPW, NPTN, IFNA5, ADRB3, GPR162, RIMS1, SCARF1, LILRB2, CCKBR, TIMP2, DLK2, PTH2, EDAR, CALCR, FGF19, WNT11, CDH7, PTPRA, CCL14, MST1R, PTH2R, NOTCH4, COL5A2, FGF21, CCL28, APLN, IFNL1, NPFF, EPHB3, FZD8, INSL5, LHB, CCL20, FLT4, NXPH3, SEMA3C, NTNG2, CUBN, NTF4, SEMA4C, MRGPRX1, MMP12, TLR9, GDF5, GUCY2C, C6orf15, NMUR2, EPHA5, LCN1, PDGFB, ERG28, PROCR, RAMP1, RIMS2, HLA-E, IL2RA, CCL2, IL9, OXTR, HSPG2, LAMA2, EFNB3, ITGB1, WNT3, GDF7, SERPING1, PRSS23, GFRA1, KISS1R, FLT3LG, IL12B, LRP6, IL12RB1, EFNA1, ASIC3, TSLP, KIR2DL4, SELE, BMP8B, SERPINE2, TFRC, LRRC4C, KIR3DL2, CCL13, HHIP, CACHD1, VWF, LPL, CMKLR2, GPC5, SLC5A11, GYPE, COL2A1, FAS, GP1BB, FAT4, LAMC3, EPHA1, GP1BA, BMP15, CXCR4, IL2RB, PODXL, CXCR6, PLXNB3, CCRL2, SPP1, KLRC2, FGFR3, CLEC11A, RSPO1, NPBWR2, COL13A1, CCR7, IFNL3, NPY2R, ADCY8, ST14, PTGDR, AMH, CD81, SLC45A3, HMMR, AVPR2, NRG2, ZG16B, EFEMP1, ATP6AP2, IL17A, IL18RAP, MTNR1A, OR1G1, CXCL5, AZGP1, NCAM1, TAC1, CRHR2, PGRMC1, IL2RG, CFAP276, PTH1R, TYROBP, IL10RA, HLA-G, COL6A1, GPHA2, CD63, SFTPA1, LY96, ROBO2, SORCS3, FGF14, FGFRL1, REN, ITGAL, ACVRL1, GIP, CD5, NECTIN3, IBSP, CFH, MMP2, PCSK9, IFITM1, KIDINS220, C4B, TGFB1, ADRB2, ADAM15, TNFRSF13B, CD3G, KLB, CDH10, MSTN, SFTPD, EPHB1, TNFRSF10B, FIRRM, RBP3, ADGRL2, FPR3, AMELX, BTC, TNFSF13, HRAS, SEMA4G, NPNT, AGT, IL12RB2, NID2, CD79A, ANXA1, RTN4RL1, COL1A1, LGALS3BP, DSCAM, TNFRSF21, CXCL8, SHH, UNC5C, LINGO1, CNTN1, IHH, NPPA, NECTIN1, C5AR1, F8, FZD2, PTN, NPFFR1, F11R, GPR37L1, IL21R, IFNA4, CNTF, COL1A2, PLXNB2, APOE, CXCR3, SEMA4D, NPR1, PPY, NTRK3, TAC3, RLN3, GALP, SDC4, TNFSF8, CXCL9, ADGRB2, IL22, MCAM, FPR2, ABCA1, INSR, LRP8, PDGFRA, ITGB4, ADAM9, LTF, SFRP1, FN1, IFNLR1, CCN1, PRLH, GFRA4, HCRTR1, F2R, CD3D, EFEMP2, PYY, IFNG, GLP1R, LAMA4, DCN, OLFM2, FZD6, FZD5, FLT1, MMP13, CCN2, CNTNAP2, BTLA, FGF17, MTNR1B, SCTR, INHBB, C3AR1, OMG, NLGN2, FGF20, IL5RA, TNFRSF10D, EFNA2, GPI, LRP1B, SCARB1, F2RL1, ENG, PF4, CALCB, NAMPT, IFNGR2, MERTK, NMS, TF, IFNA13, WNT5A, IL21, TMPRSS6, SELL, PENK, NMUR1, ADGRL4, CCL17, CATSPER1, MUC2, PDGFA, QRFPR, ANGPT4, PROK1, DDR2, CD27, PLXNA3, TACR1, SDC1, TNFRSF4, CRIPTO, FGF11, IL5, ANGPT2, TGM2, PLXNA1, KRTAP4-12, HTR2C, LEFTY2, S1PR5, AVPR1A, BDNF, IL4R, LAMA3, NRSN1, CLEC10A, CCL7, DYSF, SLC16A2, COL17A1, CCL3, NID1, FGF3, ART1, CCL8, FCN2, NPVF, CCR2, TNFSF15, CX3CR1, LPAR2, HBEGF, FXYD6, TG, NTN3, IGFBP4, GRIN2C, NOTCH2, BMP10, IL6R, RLN2, LIPH, LGR5, BMP6, GHSR, OPRD1, TIE1, EFNA5, FGF4, LRRC4, EFNA3, FCGR1A, OCLN, VEGFD, CXCL16, TLR6, IL1RAP, OLR1, DHH, ARTN, SLC18A2, CXCL6, LRP2, IL17RA, CSF2RB, NRG4, NPR3, MUC7, ANGPTL2, UTS2, DKK1, CCL3L1, GPR75, PRL, F3, KREMEN2, CCKAR, TNFRSF10C, CD74, KIR2DL3, MAG, RXFP4, MCHR1, IL10, NMB, PRND, TGFBR3, ROBO1, ITGAV, CD47, IL18R1, CD70, MFGE8, CDH6, OSTN, IL15, IL27, ACKR1, MC5R, CD48, GDF6, NOTCH3, CXCL2, ITGB6, TLR2, GHRL, TNFRSF10A, BMPR1B, MEPE, CCR6, SYTL3, OXT, CTF1, MFRP, WNT3A, FGFR1, COL4A3, ECM1, IFNGR1, SERPINA1, TNFRSF13C, DLK1, C5, IL34, CD34, HMGB1, IFNAR2, TNFRSF11B, CD28, EDNRB, CDH5, C3, IGF1, ITGA10, VEGFA, PDGFRB, TLR4, FZD10, RLN1, IFNA10, CORT, AANAT, THPO, COL8A1, CRHR1, IL11RA, FSHB, OR1E1, ITGA3, CTHRC1, VANGL1, PNOC, ITGAE, SSTR1, CALR, PTGIR, INHBE, CNTFR, IL11, TNFRSF1A, BST1, NPY4R, WNT7B, CD36, SEMA6D, KIR2DL1, APP, CD93, PI3, PTPRS, TNFRSF14, PLXNC1, ACKR5, NRXN1, ERBB2, GLP2R, OSM, PDGFC, MOG, UCN2, SLIT2, MARCO, PTDSS1, IFNA6, TNC, TNFRSF18, BOC, SLIT1, OPRL1, CSF3R, MPL, NOTCH1, TNFSF18, PTGDR2, PLAU, AGRN, GREM1, ITGA2B, KDR, LAMP1, NTS, ARF1, AMFR, NXPH2, TNFSF10, SMO, TREM2, EPHB2, CD40, NCAN, ITGB2, HEBP1, SIRPG, MATN1, IL1RN, FGFR4, LTB, ACE, F13A1, DEFB1, AREG, LACRT, CXCL10, FGA, ADCYAP1R1, SLC18A3, APOB, RHAG, EDIL3, RET, BCAM, ADIPOQ, IL3, GRIN2D, MFAP5, ACVR2B, LTBR, NRG1, CCL15, COL3A1, KCNJ4, DCC, PSAP, GNAI2, IL2, MYOC, THBS2, IL3RA, LAMB2, PDGFD, LIFR, LEPR, CCL16, CPAMD8, CD151, ADGRL1, CCK, CCL23, GRM5, SEMA3G, NPY5R, ADORA2B, CEL, F2RL2, SCGB1A1, TAC4, VIPR2, ACVR2A, CX3CL1, KNG1, ITGAD, LY6G6C, INHBA, NMU, TCN2, ALB, COL5A3, CCL4, COL6A2, NCSTN, ITGA2, UCN, FGF6, LILRA3, OPRK1, CELSR1, RXFP2, CD1A, RPSA, LRP1, NTSR1, MLN, GPC3, COL4A2, FGF8, NRP2, CCL26, COL14A1, RNASE2, GHRH, NTRK2, COL4A4, FSHR, EDA2R, KISS1, EFNA4, CNTN4, DRD4, CDH19, SEMA3E, GFRA3, TLR1, ROR2, DLL1, IL31, CAMP, THBD, PTCH2, ADRA2A, F11, EPOR, WNT1, CSPG4, LRP4, FGF5, SEMA3A, LGR6, ROBO4, ACVR1C, CP, BMPR1A, LRP5, EPHA2, GUCA2B, NPPB, ADAM10, LAMB3, ITGB7, LEP, CCL24, ADAM2, ITIH2, CXCL12, ICAM1, PROS1, SSTR3, GRP, GIPR, EGF, SEMA4F, ASIP, NEO1, ROR1, RYK, ORAI2, CSF3, HRG, MC1R, DLL4, CCL5, SORBS1, CHRM3, HFE, IL20RA, TNFRSF11A, NMBR, APCDD1, GUCA2A, FGF23, NPR2, MC4R, AHSG, GPR151, KLRD1, FARP2, IFNL2, SLC44A5, PRLHR, EPHB6, CD4, IL4, IL6ST, CANX, ADM2, PTPRD, TFPI, CCL18, UNC5A, VASP, TNFRSF9, FGF22, S1PR4, KCND1, BAMBI, NPY1R, SEMA3F, IL24, ERBB4, ANGPT1, TSHR, EFNB2, RELN, CD5L, CSF2RA, IL18, EPHA6, CD247, GPR37, CD82, ULBP2, THBS1, SHANK1, SDC3, AXL, PTPRB, NPPC, FAP, DPP4, RAET1E, FGL1, GP9, LILRB1, CALCA, COL5A1, CDH2, CXCL3, CLDN2, ADCY7, XCL2, VCAN, NTRK1, SEMA5A, LDLR, BMP2, IFNW1, CSH2, LY6G5C, UNC5D, ACKR3, PTHLH, FGFR2, SCGB3A2, ADIPOR2, C1QA, IFNA8, BMP3, ICAM3, SSTR2, SLC17A7, IGFLR1, UTS2R, INS, DLL3, IL17RB, ROBO3, APLP2, PRLR, PLXNA2, ANGPTL3, ITGAM, RGMA, NTN4, EDN1, NLGN1, APOD, OPRM1, EDN3, CACNA1C, PLA2G10, AQP1, TMEM222, HLA-F, NRG3, PTPRM, RPH3A, LTA
